Paper: PMC4923254
Source: Rummagene, which extracts columns of genes from supplementary tables. Genes are given as human symbols even where the study used another organism, and not in the table's order.

Column: fpls-07-00935.nxml--Plant_No
Caption: however, it was significantly higher for WW than all transgenics and WS (P < 0.0**5**)  Growth-related parameters of transgenic and WT (WS and WW) lines grown under soil-moisture deficit stressD1D2D3D4D5D6D7D8WSWW
Genes (5): ACKR2 DIO2 DIO3 MAB21L3 UBA7

Column: fpls-07-00935.nxml--Plant_ID
Genes (6): ABCC11 ACKR2 DIO2 DIO3 MAB21L3 UBA7
